Paper: PMC9439955 (part 3 of 3)
Gene lists read by software from the paper's tables and supplementary files (Rummagene). Names were converted to human gene symbols, whatever the organism studied; row order is not kept.

Column: 41564_2021_1049_MOESM14_ESM.xlsx-2c_mono-Ens
Genes (50): TRIM69 MPPE1 RHOF MS4A1 ACOD1 PLEKHG3 ABHD10 MCTP2 PRXL2B ADARB1 GBP5 CFAP45 ANKRD9 LHFPL2 MTHFD2 GBP2 LY9 H3C4 CD274 TG CMTM2 H2BC5 HLX KLHL2 IER2 RNF138 ADGRD1 PRR16 MCL1 NRIP3 FCAR SPON2 CMTM4 EREG DDO NFIL3 CYP2S1 MAP1LC3B2 CD38 OSM RIPOR1 CD82 CLN8 PDK4 IL10 ZBTB43 KREMEN1 SGSH KCNJ15 CMTR2

Column: 41564_2021_1049_MOESM14_ESM.xlsx-2c_mono-Gene
Genes (51): MS4A1 CMTM2 RHOF MPPE1 MTHFD2 H3C4 MCTP2 MCL1 CD38 ANKRD9 LHFPL2 CYP2S1 TG LY9 PRXL2B HLX KREMEN1 ADARB1 SPON2 CFAP45 PRR16 IL10 EREG NFIL3 RNF138 CD82 RIPOR1 TRIM69 CLN8 ABHD10 CMTR2 SGSH FCAR NRIP3 ZBTB43 KCNJ15 CMTM4 PDK4 ACOD1 GBP2 PLEKHG3 ADGRD1 CD274 GBP5 DDO IER2 H2BC5 KLHL2 OSM H2AC8 MAP1LC3B2

Column: 41564_2021_1049_MOESM12_ESM.xlsx-Fig6a-PlottedGene
Genes (22): KREMEN1 SLC45A4 TRANK1 ZNF493 BRCA1 RAPGEF1 CRISPLD2 MFN2 TMX4 HIP1 YEATS4 CXCL8 RALBP1 SLC25A29 KCNJ15 PHF11 AMACR MPC1 IL18RAP PLEKHO2 SLC67A1 RRP12

Column: 41564_2021_1049_MOESM12_ESM.xlsx-Fig6b-PlottedGene
Genes (20): GNA12 APBB3 IFNAR2 PLEKHF2 WARS1 CENPB MGST3 ZNF493 GSN GYPC CDC42EP1 EIF4E3 MRPL42 SPG7 SLC47A1 RRP12 MPC1 ATP8B4 MS4A7 HDHD2
